Paper: PMC12444996
Gene lists read by software from the paper's tables and supplementary files (Rummagene). Names were converted to human gene symbols, whatever the organism studied; row order is not kept.

Column: es5c08703_si_001.pdf-3-Unnamed_0
Genes (6): RPS13, RPS15, RPS16, RPS17, RPS18, RPS19
